Paper: PMC3664578 (part 11 of 11)
Gene lists read by software from the paper's tables and supplementary files (Rummagene). Names were converted to human gene symbols, whatever the organism studied; row order is not kept.

Column: pone.0064868.s002.xlsx-SI_FigsS1-S3-Piccaluga_et_al_Genes_decreased_in_eBL_v_normal_centroblasts_LIMMA_P_0_01_FC_2_n_1432
Genes (1265): ABCA6, ABCB4, ABLIM2, ABO, ABR, ABTB1, ACAP2, ACLY, ACSL4, ACSL5, ACTB, ACTG1, ACTR2, ACTR3, ACY3, ADA, ADAM10, ADAM17, ADAM28, ADARB1, ADD1, ADD3, ADGRG5, ADPRH, AFF2, AFF3, AFF4, AICDA, AKAP13, AKAP19, AKIRIN1, ALB, ALDH2, ALKBH5, ALOX5, ALOX5AP, ALPK1, AMER1, AMFR, AMIGO2, AMMECR1, AMPD3, ANAPC5, ANKFY1, ANKHD1, ANKRD12, ANKRD33B, ANKRD44, ANLN, ANP32E, ANXA2R, ANXA6, AP1S3, APAF1, APBB1IP, APC, APH1A, API5, ARF6, ARFGEF1, ARFGEF2, ARFIP1, ARHGAP17, ARHGAP24, ARHGAP25, ARHGAP9, ARHGDIA, ARHGDIB, ARHGEF7, ARID1A, ARID1B, ARID5B, ARPC4, ARPC5, ASAP1, ASB13, ASB2, ASH1L, ASXL1, ASXL2, ATF1, ATF2, ATF7IP, ATM, ATOSA, ATP11B, ATP13A3, ATP2A3, ATP2B1, ATP6AP2, ATP6V0D1, ATP6V1A, ATP6V1C1, ATP8A1, ATRX, ATXN7, B3GALNT1, B4GALT1, BANK1, BASP1, BBX, BCAR3, BCAS4, BCAT1, BCL10, BCL11A, BCL2A1, BCL2L1, BCL2L11, BCL6, BCL7A, BCOR, BEX2, BICRAL, BIN1, BIN2, BIRC3, BLOC1S6, BOD1L1, BPIFA2, BPNT1, BRAF, BRD10, BRIP1, BRWD1, BTG1, BTG2, BTN2A2, BTNL9, BUB1, BZW1, C20orf203, C5orf15, C5orf22, C5orf63, C6orf62, C6orf89, CAB39, CACNG8, CALR, CALU, CAMK1, CANX, CAPN7, CAPRIN1, CAPZB, CARS1, CASP2, CASP8, CBFA2T3, CBFB, CBL, CBX5, CCDC117, CCDC126, CCDC18, CCDC88A, CCNB2, CCNDBP1, CCNE2, CCNG2, CCNI, CCNL1, CD164, CD180, CD19, CD1C, CD22, CD27, CD37, CD38, CD40, CD44, CD46, CD52, CD53, CD58, CD72, CD74, CD79A, CD79B, CD80, CD83, CD86, CD99, CDC25C, CDC27, CDC42, CDC42EP3, CDC42SE2, CDC50A, CDC5L, CDK1, CDK13, CDK17, CDK19, CDK2, CDK5R1, CDK6, CDV3, CELF1, CENPU, CEP120, CEP20, CEP57, CFL1, CFLAR, CGGBP1, CHD7, CHIC2, CHMP1B, CHN2, CHST11, CILP2, CIRBP, CLASP1, CLASP2, CLEC2D, CLIC4, CLINT1, CLIP2, CLU, CMTM6, CMTM7, CNOT1, CNOT6L, CNOT8, CNPPD1, COBLL1, COP1, COPA, CORO1A, CPM, CPNE3, CPNE5, CR1, CR2, CREB1, CREBRF, CREBZF, CREM, CRKL, CSDE1, CSF2RB, CSK, CSNK1A1, CSNK2A1, CTDSP2, CTDSPL2, CTNNB1, CTPS2, CTSH, CUL4B, CXCR4, CXCR5, CYB561A3, CYB5R3, CYBA, CYBB, CYRIA, CYS1, CYTH1, CYTH4, DAAM1, DAPP1, DAZAP2, DCP2, DCTN5, DCUN1D1, DDAH1, DDX3X, DDX3Y, DDX42, DEDD, DEF8, DENND1B, DENND3, DEPDC1, DGKE, DHRS9, DHX9, DICER1, DLG1, DMD, DNAJC10, DNAJC14, DNAJC3, DNER, DOCK8, DPF3, DTNBP1, DUSP10, DZIP3, E2F5, EAF2, EBF1, EBI3, EDEM1, EFHC1, EGR1, EGR2, EGR3, EHBP1L1, EHD1, EHD3, EHD4, EHMT1, EIF2S3, EIF4A2, EIF4EBP2, ELAPOR2, ELK3, ELK4, ELMO1, ELMO2, ELOVL5, EMB, EML4, EML6, ENO1, ENPP7, EPS15, ERAP2, ERBIN, ERC1, ERG28, ERP27, ESYT2, ETNK1, ETS1, EVC2, EVI2B, EVL, EXOC4, EXOC5, EXOC6, EXOSC6, EYA3, EZR, FAABTP, FAF1, FAM13A, FAM184A, FAM43A, FAM76B, FAS, FBLL1, FBXO10, FBXO38, FBXW11, FCAMR, FCER2, FCMR, FCRL1, FCRL2, FCRL3, FCRL4, FCRL5, FCRLA, FDCSP, FEZ1, FGD2, FGD6, FGFR1OP2, FIGNL1, FKBP1A, FLI1, FMNL3, FMO4, FNBP1, FNIP1, FOXJ3, FOXN3, FOXP1, FRMD5, FRYL, FUS, FUT8, FXR1, FYRD1, FYTTD1, G2E3, G3BP1, G3BP2, GABPA, GADD45B, GALNT14, GALNT6, GAPT, GATM, GCA, GCNT1, GCNT2, GDAP2, GDI2, GGA2, GIT2, GLCCI1, GLE1, GLIPR1, GLP1R, GLRX, GLS, GLYR1, GM2A, GMDS, GMIP, GNA13, GNAI3, GNB1, GNB4, GNG2, GOLGA8B, GPBP1L1, GPCPD1, GPM6B, GPR160, GPR18, GPR26, GPR82, GPSM2, GRAP, GRK2, GRPEL2, GSG1, GSN, GTF2I, GYPC, H2AC17, H2BC15, H2BC9, H4C6, HABP4, HACD2, HACD4, HAPSTR1, HBS1L, HCLS1, HDAC9, HECA, HEMGN, HERC4, HHEX, HIPK1, HIPK3, HIVEP2, HLA-B, HLA-DMA, HLA-DMB, HLA-DOA, HLA-DOB, HLA-DPA1, HLA-DPB1, HLA-DQB1, HLA-DRA, HLA-DRB1, HLA-DRB4, HLA-E, HMBOX1, HMCES, HMGA1, HNRNPH1, HNRNPU, HP1BP3, HPS1, HPS3, HSP90AB1, HSPA4, HSPA8, HTR3A, HVCN1, HYCC1, ICE2, IDE, IER2, IFIH1, IFT52, IGL, IGSF10, IKZF1, IKZF3, IL16, IL1A, IL21R, IL2RG, IL7, ILF3, ING3, INO80D, INPP5B, INPP5D, INPP5F, IRAG2, IRF8, IRF9, ISG20, ITGA4, ITGAL, ITGB1, ITGB2, ITPKB, ITPR1, ITPR2, ITPRIP, ITSN2, JAK1, JAK2, JAK3, JMJD1C, KATNAL1, KBTBD2, KBTBD4, KBTBD8, KCNH8, KCNJ1, KCNMB3, KCNN4, KCTD20, KCTD5, KDM1B, KDM4C, KDM5A, KDM5B, KDM5C, KDM7A, KIF13A, KIF22, KLF12, KLF6, KLHL14, KLHL20, KLHL28, KLHL29, KLHL34, KLHL5, KLHL6, KLRK1, KMT2A, KMT2C, KMT2E, KMT5B, KPNA1, KPNA5, KRABD5, KYNU, LAMP1, LANCL1, LAPTM5, LARP4B, LAT2, LBH, LCK, LCP1, LGALS8, LHFPL2, LIG4, LILRA4, LIX1L, LMBR1, LMCD1, LMNB1, LMO2, LNPEP, LONP2, LOXL2, LPIN1, LPP, LPXN, LRCH1, LRCH3, LRCH4, LRRC37A2, LRRC37A3, LRRC41, LSP1, LTA, LTB, LY86, LY9, LYN, LYPLAL1, LYSMD2, MACROD2, MAD2L1, MALT1, MAML3, MAP1A, MAP1LC3B, MAP1LC3C, MAP2K6, MAP3K1, MAP3K2, MAP3K7, MAP3K8, MAP4K4, MAPK1, MAPK14, MARCHF1, MARCHF6, MARCHF7, MARCHF8, MARCKSL1, MARF1, MAST2, MAT2A, MATN1, MATR3, MAX, MBD4, MBNL1, MBNL2, MCL1, MCM3AP, MCM4, MCOLN2, MCTP2, MDFIC, MDM4, MED13, MED13L, MED23, MED28, MED6, MEF2A, MEF2C, MET, METTL6, MEX3C, MFN1, MIER3, MIOS, MIS18BP1, MKI67, MKLN1, MKNK2, MMP25, MOB1A, MOB1B, MOB3A, MPHOSPH9, MR1, MRPL30, MS4A1, MS4A7, MSH6, MSI2, MSL2, MTF2, MTMR1, MTMR12, MTMR14, MUC5AC, MX1, MYCBP2, MYH9, MYO1E, MYO9A, MYO9B, MYRF, MYRIP, MYSM1, NAA50, NADK, NAMPT, NAP1L4, NAP1L5, NBR1, NCALD, NCF4, NCKAP1L, NCOA1, NCOA3, NCOA5, NCOR2, NDC1, NEDD9, NEIL1, NEK2, NEK6, NEK9, NEMP1, NF1, NFKB1, NFKB2, NFX1, NFYA, NFYB, NFYC, NIBAN1, NIN, NIPBL, NKTR, NLK, NLRP4, NLRP7, NNT, NONO, NPAT, NR3C1, NRIP1, NSD2, NSFL1C, NSMAF, NUCKS1, NUDT16, NUDT21, NUMB, NUP133, NUP160, NUP43, NUP50, NXT2, OCIAD1, ODF2, OGA, OGT, OR2L2, ORAI2, ORMDL1, OSBPL10, OTUD1, OTULIN, P2RX5, P2RY12, P2RY8, PACS1, PAFAH1B1, PAG1, PAIP2, PAPPA, PARM1, PARN, PARP1, PARP14, PARVG, PASK, PAX5, PAXBP1, PBXIP1, PCED1B, PCMTD1, PCNP, PDE4B, PDE7A, PDE8B, PDGFD, PDIA4, PDIA6, PDK1, PDLIM2, PDPR, PELI1, PEX2, PEX5, PGK1, PGS1, PHACTR1, PHTF2, PHYKPL, PICALM, PIK3AP1, PIK3C2A, PIK3C2B, PIK3C3, PIK3CA, PIK3CD, PIK3CG, PIKFYVE, PIP, PIP4K2A, PLEK, PLEKHA2, PLEKHF2, PLEKHG1, PLK4, PNRC2, POLD4, POLDIP3, POLH, POLR2J2, POU2F1, POU2F2, POU4F1, PPM1H, PPP1R18, PPP1R21, PPP4R3A, PPP4R3B, PPP6R3, PPTC7, PRDM15, PRIM2, PRKAB1, PRKACB, PRKAR1A, PRKCB, PRKD2, PRKD3, PRKDC, PRP4K, PSEN1, PSIP1, PSMD10, PSPC1, PTAFR, PTAR1, PTBP1, PTBP3, PTEN, PTGER3, PTGS1, PTK2, PTK2B, PTP4A1, PTP4A2, PTPN11, PTPN18, PTPN22, PTPN6, PTPRC, PTPRCAP, PTPRO, PUS10, QPCT, QRSL1, QTMAN, R3HCC1L, RAB11FIP1, RAB27A, RAB30, RAB35, RAB3GAP1, RAB3GAP2, RAB5A, RAB6A, RAB8B, RABEP1, RABGAP1, RABGAP1L, RAC2, RAD17, RAD21, RALB, RALGPS2, RAMAC, RAP2A, RAPGEF1, RASGRP3, RASSF2, RASSF5, RB1, RBBP4, RBM14, RBM15, RBM33, RBM48, RBM6, RC3H2, RCSD1, REL, RERE, RFC1, RFTN1, RFX5, RGS13, RHBDD1, RHOA, RHOF, RHOH, RHOQ, RICTOR, RIOK3, RIPOR2, RIT1, RLIM, RMI2, RMND1, RNASET2, RNF103, RNF14, RNF144B, RNF146, RNF19A, RNFT1, RNGTT, ROCK1, ROCK2, RPRD1A, RPRD1B, RPS23, RRAS2, RREB1, RRM1, RSAD2, RTN2, RTN4IP1, RUBCN, RUFY3, RYBP, S100A7A, SAMSN1, SAP30L, SATB1, SCAF4, SCP2, SCRN1, SDCCAG8, SEC14L1, SEC61A1, SEL1L, SEL1L3, SELENOT, SELL, SEMA4A, SENP1, SENP7, SEPTIN6, SEPTIN9, SERINC3, SERP1, SERP2, SERPINA9, SETBP1, SETD5, SETX, SFPQ, SFR1, SFT2D1, SGPP1, SH3BGRL, SH3BP5, SH3RF1, SHROOM3, SIAH2, SIGLEC10, SIT1, SKAP1, SKAP2, SKIC3, SKP2, SLAIN2, SLAMF1, SLAMF6, SLC12A2, SLC15A2, SLC15A4, SLC16A6, SLC17A9, SLC1A1, SLC1A4, SLC22A7, SLC23A2, SLC25A40, SLC25A47, SLC2A3, SLC2A5, SLC30A5, SLC33A1, SLC35D1, SLC39A8, SLC41A1, SLC4A8, SLC6A16, SLC6A6, SLC7A6, SLC9A7, SLMAP, SMAD7, SMAP2, SMARCA2, SMARCC1, SMC4, SMCHD1, SMCR8, SMIM8, SNAP23, SNCG, SNRNP40, SNX11, SNX19, SNX20, SNX29, SNX3, SNX5, SOCS1, SORL1, SOS1, SOS2, SOX9, SP1, SP110, SP140, SPAG16, SPAG8, SPAG9, SPATS2, SPIB, SPINK2, SPOPL, SPRED2, SPSB1, SPTAN1, SPTBN1, SPTLC2, SRGAP1, SRPK1, SRPRA, SRSF1, SRSF10, SRSF11, SRSF3, SRSF4, SRSF5, SS18, SSH2, ST6GAL1, ST8SIA4, STAG2, STAG3, STAP1, STAT2, STAT3, STAT5B, STAT6, STIM2, STIP1, STK17A, STK17B, STK26, STK38, STX11, STX16, STX7, STYX, SUDS3, SUGCT, SWAP70, SYAP1, SYBU, SYK, SYNE1, SYNE2, SYNE3, SYNGR2, SYNRG, SYPL1, SYS1, SYT17, SYTL2, TAB2, TAB3, TAC4, TACC1, TAF8, TAF9B, TAGAP, TANK, TAOK1, TAP2, TAPBP, TASOR2, TBC1D10A, TBC1D10C, TBC1D4, TBC1D5, TBC1D8B, TBL1XR1, TBXA2R, TCEAL3, TCL1A, TDRD12, TERF2, TES, TESC, TEX9, TFRC, TGOLN2, THADA, THRAP3, TIA1, TLE4, TLR1, TLR10, TLR6, TM9SF2, TMC6, TMED2, TMED8, TMEM131, TMEM131L, TMEM151B, TMEM156, TMEM163, TMEM165, TMEM230, TMEM245, TMEM259, TMEM9B, TMPO, TMSB15A, TMX1, TNF, TNFAIP3, TNFAIP8, TNFRSF13C, TNKS, TNKS2, TNRC6B, TOB1, TOR1AIP1, TOR1AIP2, TOR3A, TOX, TP53, TP53INP1, TPD52, TPP1, TPP2, TPR, TRA2B, TRAF1, TRAF5, TRAK1, TRAM1, TRANK1, TRAPPC11, TRD, TRIB2, TRIM22, TRIM23, TRIM38, TRMT1L, TRO, TRRAP, TSC1, TSN, TSPAN13, TSPAN3, TSPAN31, TSPAN33, TSPYL5, TTBK2, TTC39C, TTLL3, TTPAL, TUBGCP3, TUG1, TUT4, TUT7, UBA6, UBB, UBE2H, UBE2J1, UBE2N, UBR3, UBR5, UBXN4, UBXN6, UBXN7, UCP2, UEVLD, UGCG, UGGT1, UGT8, UHMK1, UNC13D, USP12, USP34, USP43, USP6, USP7, USP9Y, USPL1, UTY, VASP, VCPIP1, VMA22, VMP1, VNN2, VPREB3, VPS13A, VPS37A, VTA1, WAC, WAPL, WASHC4, WDR1, WDR48, WDR62, WDR76, WDTC1, WEE1, WIPF1, WIPF2, WSB1, WTAP, WWC3, WWP2, XKR6, XPO7, XRN2, YIPF5, YPEL3, YPEL5, YTHDC2, YTHDF3, YWHAE, YWHAZ, ZBTB11, ZBTB14, ZBTB20, ZBTB38, ZBTB43, ZBTB44, ZC3H18, ZCCHC7, ZEB1, ZFAND6, ZFAT, ZFP3, ZFP36L1, ZFR, ZFX, ZFY, ZIK1, ZMYM2, ZNF106, ZNF117, ZNF12, ZNF141, ZNF146, ZNF155, ZNF160, ZNF207, ZNF226, ZNF227, ZNF24, ZNF253, ZNF256, ZNF292, ZNF317, ZNF318, ZNF415, ZNF43, ZNF45, ZNF510, ZNF512, ZNF551, ZNF596, ZNF608, ZNF641, ZNF644, ZNF655, ZNF664, ZNF675, ZNF763, ZNF827, ZNF831, ZNF862, ZNF91, ZNF92, ZNF93, ZSCAN18, ZYG11A, ZYX

Column: pone.0064868.s002.xlsx-SI_FigsS1-S3-Top_640_genes_decreased_n_640
Genes (547): ABCA6, ABO, ACAP2, ACTB, ACY3, ADAM17, ADAM28, ADGRG5, ADPRH, AFF2, AFF3, AICDA, AKAP19, ALDH2, ALOX5, ALOX5AP, AMIGO2, ANKRD33B, ANP32E, AP1S3, API5, ARF6, ARFGEF1, ARHGAP24, ARHGAP25, ARHGDIB, ARHGEF7, ARID5B, ARPC4, ARPC5, ASAP1, ASB13, ASB2, ASXL2, ATF1, ATF2, ATM, ATP2A3, ATP6V1A, ATP8A1, ATXN7, BANK1, BASP1, BBX, BCAR3, BCAS4, BCL11A, BCL2A1, BCL2L11, BCL6, BCOR, BEX2, BRD10, BRIP1, BRWD1, BTG1, BTG2, BUB1, C5orf15, C6orf62, CAB39, CAMK1, CANX, CAPZB, CARS1, CASP2, CBFA2T3, CBFB, CBX5, CCDC117, CCDC126, CCDC88A, CCNB2, CCNE2, CCNG2, CD164, CD180, CD1C, CD22, CD37, CD40, CD53, CD58, CD72, CD74, CD79A, CD80, CD83, CD86, CD99, CDC42SE2, CDC50A, CDC5L, CDK13, CDK5R1, CDV3, CELF1, CEP57, CFL1, CFLAR, CGGBP1, CHIC2, CIRBP, CLASP2, CLEC2D, CLIC4, CLINT1, CLIP2, CLU, CNOT6L, CNOT8, COBLL1, CPM, CPNE3, CPNE5, CR1, CR2, CREB1, CRKL, CSF2RB, CSNK1A1, CTDSPL2, CTSH, CXCR4, CXCR5, CYB561A3, CYB5R3, CYBB, CYRIA, CYTH1, DAPP1, DAZAP2, DCUN1D1, DDX3X, DENND3, DHRS9, DICER1, DMD, DNAJC10, DNER, DUSP10, E2F5, EBF1, EBI3, EDEM1, EFHC1, EGR1, EGR3, EHD1, EIF2S3, EIF4A2, ELK3, ELMO1, EML6, ENO1, ERAP2, ESYT2, ETNK1, ETS1, EVI2B, EXOC5, EZR, FAF1, FAM43A, FAM76B, FAS, FBXW11, FCMR, FCRL1, FCRL2, FCRL3, FCRL5, FDCSP, FGD6, FKBP1A, FLI1, FMNL3, FNBP1, FOXP1, FRYL, FUS, FYRD1, FYTTD1, GAPT, GCA, GDI2, GGA2, GLCCI1, GLIPR1, GLS, GMDS, GNA13, GNB4, GNG2, GPR160, GPR18, GPR26, GPR82, GTF2I, GYPC, H2BC15, H4C6, HACD2, HCLS1, HDAC9, HHEX, HIPK3, HLA-DMA, HLA-DMB, HLA-DOA, HLA-DOB, HLA-DQB1, HLA-DRA, HLA-DRB4, HMCES, HNRNPH1, HNRNPU, HPS3, HSPA4, HTR3A, HVCN1, IGL, IGSF10, IKZF1, IKZF3, IL16, IL21R, IL2RG, IL7, INPP5D, IRAG2, ITGAL, ITGB1, ITGB2, ITPKB, ITPR1, ITSN2, JAK1, JAK3, JMJD1C, KBTBD2, KCNMB3, KCNN4, KCTD20, KLF12, KLHL14, KLHL29, KLHL5, KLHL6, KMT2A, KMT2E, LAPTM5, LAT2, LCK, LCP1, LGALS8, LMO2, LNPEP, LOXL2, LPP, LPXN, LRCH3, LTA, LTB, LY86, LY9, MAML3, MAP2K6, MAP3K1, MAP3K2, MAP3K7, MAP3K8, MARCHF1, MARCHF6, MARCKSL1, MARF1, MAT2A, MATR3, MBD4, MBNL1, MBNL2, MCL1, MCOLN2, MCTP2, MDFIC, MDM4, MED13L, MED23, MEF2C, MEX3C, MIS18BP1, MKNK2, MOB3A, MRPL30, MS4A1, MS4A7, MSH6, MSI2, MTMR1, MTMR12, MX1, MYCBP2, MYO9A, NAA50, NCF4, NCKAP1L, NCOA3, NCOR2, NEDD9, NEMP1, NFYA, NFYC, NIBAN1, NIN, NIPBL, NKTR, NLK, NLRP4, NLRP7, NNT, NONO, NR3C1, NRIP1, NUCKS1, OGA, P2RX5, P2RY12, PAFAH1B1, PAG1, PARM1, PASK, PAX5, PDE4B, PDE7A, PDE8B, PDGFD, PELI1, PHTF2, PICALM, PIK3AP1, PIK3C2A, PIK3C2B, PIK3CA, PIK3CD, PIK3CG, PIP, PIP4K2A, PLEKHF2, PLEKHG1, PLK4, PNRC2, POLD4, POLH, POU4F1, PPP1R21, PPP6R3, PRDM15, PRIM2, PRKAR1A, PRKD3, PRP4K, PSEN1, PTBP1, PTBP3, PTGER3, PTK2, PTP4A1, PTPN18, PTPN6, PTPRC, PTPRCAP, PUS10, QTMAN, RAB11FIP1, RAB27A, RAB30, RAB3GAP2, RAB5A, RAB8B, RABEP1, RAC2, RALGPS2, RAPGEF1, RASSF5, RB1, RBBP4, RBM14, RBM6, RC3H2, REL, RGS13, RHOA, RHOH, RHOQ, RIOK3, RNF103, RNGTT, RPRD1B, RRAS2, RRM1, RUFY3, SAMSN1, SCAF4, SCRN1, SEC14L1, SEL1L3, SELENOT, SELL, SEMA4A, SEPTIN6, SERP1, SERP2, SERPINA9, SETBP1, SETD5, SGPP1, SH3RF1, SIAH2, SKAP2, SKP2, SLAMF1, SLC15A4, SLC16A6, SLC2A5, SLC30A5, SLC39A8, SLC9A7, SMARCA2, SNAP23, SNX20, SORL1, SOS1, SP1, SP140, SPAG16, SPINK2, SPRED2, SRSF1, SRSF11, SRSF3, SRSF4, SS18, ST6GAL1, ST8SIA4, STAG3, STAP1, STAT2, STAT3, STAT5B, STK17A, STK17B, STK26, STX11, STX16, STYX, SUGCT, SWAP70, SYBU, SYK, SYNE3, SYNGR2, SYNRG, SYPL1, SYT17, TAB2, TAGAP, TANK, TAPBP, TASOR2, TBC1D4, TBC1D8B, TBL1XR1, TEX9, TFRC, TLE4, TLR10, TMC6, TMED2, TMED8, TMEM131, TMEM131L, TMEM259, TMPO, TMX1, TNF, TOB1, TOR1AIP1, TOR3A, TOX, TP53, TP53INP1, TPD52, TPP1, TPR, TRAK1, TRAM1, TRIB2, TRIM23, TSPYL5, TTBK2, TTC39C, TTLL3, TUBGCP3, TUG1, TUT7, UBA6, UBE2H, UBE2J1, UBR3, UBXN4, UBXN7, UCP2, UGCG, UGGT1, UGT8, UHMK1, USP34, VMP1, VNN2, WDR1, WDR76, WEE1, WIPF1, WWC3, XPO7, YPEL5, YTHDF3, YWHAE, YWHAZ, ZBTB11, ZBTB20, ZBTB38, ZBTB44, ZFAND6, ZIK1, ZNF106, ZNF117, ZNF141, ZNF146, ZNF160, ZNF292, ZNF43, ZNF608, ZNF644, ZNF827, ZNF91, ZNF93

Column: pone.0064868.s002.xlsx-SI_FigsS1-S3-Top_484_genes_decreased_n_484
Genes (415): ABCA6, ACAP2, ACTB, ACY3, ADAM17, ADAM28, ADGRG5, ADPRH, AFF2, AFF3, ALDH2, ALOX5AP, ANKRD33B, ANP32E, AP1S3, ARFGEF1, ARHGAP24, ARHGAP25, ARHGDIB, ARHGEF7, ARPC4, ARPC5, ASAP1, ASB13, ASB2, ASXL2, ATM, ATP2A3, ATP6V1A, ATP8A1, BANK1, BASP1, BBX, BCAS4, BCL11A, BCL2A1, BCL2L11, BCL6, BCOR, BEX2, BRIP1, BRWD1, BTG1, BTG2, BUB1, C6orf62, CAB39, CAMK1, CANX, CASP2, CBFA2T3, CBFB, CBX5, CCDC126, CCDC88A, CCNB2, CCNG2, CD164, CD180, CD22, CD37, CD40, CD53, CD72, CD74, CD79A, CD80, CD83, CD86, CDC42SE2, CDC50A, CDK13, CDK5R1, CDV3, CELF1, CFL1, CGGBP1, CIRBP, CLEC2D, CLIC4, CLINT1, CLU, CNOT6L, COBLL1, CPM, CPNE3, CPNE5, CR1, CR2, CREB1, CSNK1A1, CTDSPL2, CTSH, CXCR4, CXCR5, CYB561A3, CYB5R3, CYBB, CYRIA, CYTH1, DAZAP2, DDX3X, DENND3, DHRS9, DICER1, DMD, DNAJC10, DNER, DUSP10, EBF1, EDEM1, EGR1, EIF2S3, EIF4A2, ELK3, ELMO1, EML6, ENO1, ERAP2, ETNK1, ETS1, EVI2B, EXOC5, EZR, FAM43A, FAM76B, FAS, FBXW11, FCMR, FCRL1, FCRL2, FCRL3, FCRL5, FDCSP, FGD6, FKBP1A, FLI1, FMNL3, FNBP1, FOXP1, FRYL, FUS, FYTTD1, GAPT, GDI2, GGA2, GLIPR1, GLS, GMDS, GNA13, GNG2, GPR160, GPR18, GPR82, GTF2I, H4C6, HACD2, HDAC9, HHEX, HIPK3, HLA-DMA, HLA-DOA, HLA-DOB, HLA-DQB1, HLA-DRA, HLA-DRB4, HMCES, HNRNPH1, HNRNPU, HSPA4, HTR3A, HVCN1, IGL, IGSF10, IKZF1, IKZF3, IL16, IL21R, IL7, INPP5D, IRAG2, ITGB1, ITGB2, ITPKB, ITPR1, ITSN2, JAK1, JMJD1C, KBTBD2, KCTD20, KLF12, KLHL14, KLHL29, KLHL6, KMT2A, KMT2E, LAPTM5, LAT2, LCK, LCP1, LGALS8, LMO2, LNPEP, LOXL2, LPP, LPXN, LRCH3, LTA, LTB, LY86, LY9, MAML3, MAP2K6, MAP3K2, MAP3K7, MAP3K8, MARCHF1, MARCKSL1, MARF1, MATR3, MBD4, MBNL1, MBNL2, MCL1, MCOLN2, MCTP2, MDFIC, MDM4, MED13L, MED23, MEF2C, MKNK2, MOB3A, MS4A1, MSH6, MSI2, MTMR1, MTMR12, MX1, MYCBP2, MYO9A, NCF4, NCKAP1L, NCOA3, NCOR2, NEDD9, NEMP1, NIBAN1, NIN, NKTR, NLRP4, NNT, NONO, NUCKS1, OGA, P2RX5, P2RY12, PAG1, PARM1, PAX5, PDE4B, PDE7A, PDE8B, PDGFD, PELI1, PHTF2, PICALM, PIK3AP1, PIK3C2B, PIK3CA, PIK3CG, PIP, PIP4K2A, PLEKHF2, PLEKHG1, POLH, POU4F1, PPP6R3, PRDM15, PRKAR1A, PRKD3, PRP4K, PSEN1, PTBP1, PTBP3, PTGER3, PTK2, PTPN18, PTPN6, PTPRC, PUS10, QTMAN, RAB30, RAB3GAP2, RAB5A, RAB8B, RABEP1, RAC2, RALGPS2, RAPGEF1, RASSF5, RBBP4, RBM14, RBM6, RC3H2, REL, RGS13, RHOA, RHOH, RHOQ, RNGTT, RPRD1B, RRAS2, RRM1, RUFY3, SAMSN1, SCAF4, SEC14L1, SEL1L3, SELENOT, SELL, SEMA4A, SERP1, SERP2, SERPINA9, SETBP1, SETD5, SGPP1, SIAH2, SKAP2, SLAMF1, SLC2A5, SLC30A5, SNAP23, SORL1, SP1, SPINK2, SPRED2, SRSF1, SRSF11, SRSF4, SS18, ST6GAL1, ST8SIA4, STAG3, STAP1, STAT3, STK17A, STK17B, STK26, STX11, STX16, STYX, SUGCT, SWAP70, SYBU, SYK, SYNE3, SYNRG, SYPL1, SYT17, TAGAP, TANK, TAPBP, TASOR2, TBC1D4, TBC1D8B, TBL1XR1, TLE4, TLR10, TMC6, TMED2, TMED8, TMPO, TMX1, TNF, TOB1, TOX, TP53INP1, TPD52, TPP1, TRAM1, TRIB2, TSPYL5, TTLL3, TUG1, TUT7, UBA6, UBE2H, UBE2J1, UBXN4, UCP2, UGGT1, UGT8, UHMK1, USP34, VMP1, WDR1, WEE1, WIPF1, YPEL5, YTHDF3, YWHAZ, ZBTB20, ZBTB38, ZFAND6, ZNF106, ZNF141, ZNF160, ZNF43, ZNF608, ZNF644, ZNF827, ZNF91, ZNF93
